Paper: PMC10960064
Source: Rummagene, which extracts columns of genes from supplementary tables. Genes are given as human symbols even where the study used another organism, and not in the table's order.

Column: mmc2.pdf-0-B
Genes (49): ALG13 ANKRD28 ARMCX3 BACH1 CCNH CCNT1 CD24 CHD1 EIF4B ERVK3-1 FAM133B FCMR GOLGB1 GPR18 GTF2B HBP1 HMGCS1 HSPD1 ICAM3 IDI1 ISG20 ITGB1 JUND KDM4B LARP7 LENG8 MTMR6 NCOR2 NUCLEOLIN OAZ1 OSER1 OTUD1 PELI1 PPP3CA PRMT9 RABGGTB RALGPS2 RGPD5 RNF187 S1PR4 SELENOK SHOC2 SREK1 STK17B STK4 TENT5C TSPO VPS13C WBP11

Column: mmc2.pdf-0-Mono_CD14
Genes (49): ADISSP AFF4 AGFG1 ARID3A CARD8 CD151 CDC42EP3 CLTA COXFA4L3 CSNK2B CST7 CSTA CTSD DAPK1 DENND3 DNAJC15 DNTTIP2 EIF4A3 EML4 FNIP1 GCH1 GIMAP1 GLRX GOPC GZMK IPMK IQGAP2 KCNE3 LMAN2 LRP10 MAP3K1 MRPL57 MRPS21 NFE2 NRIP1 PFN1 PLAAT3 POLD4 PRPF31 RAB27A REL RNPEPL1 S1PR4 SGMS2 SH3BP2 STARD4 TENT5A TSSC4 VPS37B

Column: mmc2.pdf-0-Mono_CD16
Genes (50): ADISSP ADSS2 ARHGDIA AUP1 BRI3 CAMK1 CD300A CD79B CKB DPEP2 EIF2A ETV6 FAM89B GAPDH GAS7 GPBAR1 HLA-DMB IRF1 ITGB1 KLRD1 LAP3 LGALS1 LSM10 LY96 MXD4 MYH9 MYL6 NAPRT NARF NBEAL2 NDUFC1 NFKBID PFN1 POLD4 PPP6R1 RAC2 RAD23A RBM3 RPL8 SCO2 SIRAL2 STARD4 TESC TKT TSPO TSPYL2 TWF2 WDR83OS ZC3HAV1 ZDHHC1

Column: mmc2.pdf-0-NK
Genes (43): ANXA2 ARL5B BEX4 CD8A CHD1 CHST11 EIF1B EIF2S2 EPS15 GADD45A H2AJ HAGH HBA1 HBA2 HBB IVNS1ABP KRR1 MAP3K8 MTLN NDUFV2 OAZ1 ORAI1 PHF20 PKM PRMT9 PRSS57 PTS PURA PYCARD RABAC1 RABGGTB RAP2A REL RSRC2 S1PR4 SLC75A1 SOX4 SRSF3 TAF11 VDAC2 YES1 ZFPM1 ZNF331

Column: mmc2.pdf-0-CD8_T
Genes (45): ABHD17A ALG13 AP3M2 APBB1IP BATF BIRC2 BLOC1S1 CCDC25 CD8A CDC42EP3 CISD3 CYBA DBI ENO1 ETV3 FAM89B GNAI2 GTPBP1 HAGH HMOX2 HSPA5 JPT1 KCNAB2 LCK MESD NAF1 PHB1 PPP1R15A PRDX5 PRMT9 PSMB4 PTS RCAN3 RNPEPL1 SF1 SFXN1 SLAMF6 SLC2A3 SUPT4H1 TBC1D10C TMEM160 VASP WAS XAF1 ZNF331

Column: mmc2.pdf-0-CD4_Mem_T
Genes (46): ACTN4 AKNA ANXA11 CCL5 CCNDBP1 CD2 CMC1 CST7 DYNLRB1 EIF3L FAM174C FHIT FUBP1 GADD45B GET3 GZMA GZMK HOPX HSPA1B ICAM2 IFITM2 IKZF3 LEF1 LIME1 LYAR MRPL51 NDUFS6 NKG7 ORAI1 PCSK1N PFDN2 PLEK PSMB4 PSMB9 RABAC1 RBM3 RPL9 RSL1D1 SELL SELPLG SVIP TAP1 TPT1 UQCR10 USF2 ZEB2

Column: mmc2.pdf-0-CD4_Naïve_T
Genes (47): APBA2 AQP3 ATP6V1F CARD8 CCL5 CCND2 CD63 CD84 CDC42EP3 CHMP2A CHPT1 CLIC1 CPSF6 CST7 CTSA CYBA DYNLRB1 EIF3H EIF3L EMP3 FHIT FLNA GNG5 HAGH ICAM2 KCNAB2 KRTCAP2 LRP10 MAF MRPL42 PCED1B PCSK1N PLP2 PSMC5 RAC2 RASA2 RLIM RNASEK RSL1D1 S100A4 SAMHD1 SELL SLA TIGIT TIMP1 TRMT112 YWHAH
